Gene lists read by software from the paper's tables and supplementary files (Rummagene). Names were converted to human gene symbols, whatever the organism studied; row order is not kept.

Genes (9): SSBP3, RAPSN, RSPH6A, GFOD1, BLVRA, RHOBTB1, ARRDC4, TTYH3, GFRA2
Column: KEPI_20_2539234.nxml-Table_2-Genes_in_loci_region

Paper: PMC12323419
